Paper: PMC12225981
Gene lists read by software from the paper's tables and supplementary files (Rummagene). Names were converted to human gene symbols, whatever the organism studied; row order is not kept.

Column: pgen.1011668.s001.pdf-3-Unnamed_0; pgen.1011668.s001.pdf-3-Unnamed_1
Genes (17): AKAP17A ASMTL DDX3Y DHRSX EIF1AY IL9R KDM5D NLGN4Y P2RY8 PLCXD1 RPS4Y1 RPS4Y2 TMSB4Y USP9Y UTY ZBED1 ZFY

Column: pgen.1011668.s001.pdf-4-ENSG_identifier; pgen.1011668.s001.pdf-4-Gene_name
Genes (22): AKAP17A ANOS1 ASMTL DHRSX EIF1AX FUNDC1 HEPH HPRT1 KDM5C KDM6A MAP7D2 NYX PLCXD1 PNPLA4 PRKX PRRG1 PUDP RPS4X SMIM10L2A SSR4 ZFX ZRSR2

Column: pgen.1011668.s001.pdf-5-ENSG00000186462; pgen.1011668.s001.pdf-5-NAP1L2
Genes (23): AFF2 BEX5 CMC4 CTPS2 GABRE IGBP1 NAP1L3 NDUFB11 NUP62CL P2RY8 PAGE1 PHF8 PNMA3 RPL36A-HNRNPH2 SEPTIN6 SLC9A7 TCEAL8 TMSB4X TRAPPC2 TXLNG UXT ZBED1 ZDHHC9

Column: pgen.1011668.s001.pdf-6-ENSG00000147403; pgen.1011668.s001.pdf-6-RPL10
Genes (23): CA5B CDK16 COX7B DDX3X ERCC6L FUNDC2 GPRASP1 HDAC6 HMGB3 IL9R MCTS1 MECP2 NDUFA1 OPHN1 PAGE2B RAB9A RIBC1 RPL36A RPL39 TCEANC TREX2 VMA21 ZC3H12B
